Paper: PMC8317352 (part 2 of 3)
Gene lists read by software from the paper's tables and supplementary files (Rummagene). Names were converted to human gene symbols, whatever the organism studied; row order is not kept.

Column: 12915_2021_1080_MOESM5_ESM.xlsx-AP_vs_UC-F-Gene_symbol
Genes (1952): AADAT AANAT ABCA1 ABCA13 ABCA8 ABCC4 ABCC8 ABCD2 ABHD15 ABI3BP ABLIM1 ABLIM3 ABTB2 ABTB3 ACACB ACP5 ACSF2 ACSS1 ACSS3 ACTC1 ACTG2 ACTN1 ADA ADAMTS1 ADAMTS12 ADAMTS16 ADAMTS18 ADAMTS19 ADAMTS2 ADAMTS20 ADAMTS4 ADARB2 ADCYAP1 ADCYAP1R1 ADGRE5 ADGRG6 ADM2 ADORA1 ADRA1A ADRA1B ADRA2A ADRA2C ADSS1 AEBP1 AFF2 AGPAT2 AGTRAP AHNAK AHNAK2 AHRR AIF1L AIM2 AJUBA AK7 AKAP14 AKAP7 AKR1C1 AKR1C2 ALDH1L2 ALDH5A1 ALG10B ALK ALPK1 ALPL ALS2CL AMBN AMN AMY2B ANG ANGPTL2 ANKH ANKRD24 ANKRD33B ANKRD36C ANKRD65 ANKS1B ANLN ANO2 ANO5 ANO6 ANO7 ANOS1 ANXA11 ANXA2 ANXA5 AOC2 AOC3 APBA1 APCDD1 APOBEC3C APOE APOL2 AQP3 AR ARHGAP11A ARHGAP11B ARHGAP15 ARHGAP24 ARHGAP42 ARHGAP8 ARHGEF10 ARHGEF16 ARHGEF17 ARHGEF19 ARID5A ARL1 ARL4A ARL4D ARMCX1 ARRDC2 ARSJ ARX ASB4 ASF1B ASS1 ASTE1 ASTN2 ATAD2 ATF3 ATF5 ATG10 ATOH8 ATP11A ATP2A3 ATP2B3 ATP8B3 AURKB B2M B3GALNT1 B3GNT2 B3GNT8 B3GNT9 B4GALT1 BAG3 BAIAP2L1 BAMBI BARHL1 BARHL2 BBC3 BCAM BCL11A BCL11B BCL2L12 BCL6 BEND4 BHLHE23 BIRC5 BIRC7 BLVRB BMF BMP4 BMP6 BMP7 BMPER BMPR1B BOC BOK BORA BRI3BP BRINP1 BRINP2 BRINP3 BRS3 BTBD19 BTG2 BTG3 BTN2A2 BTN3A2 BTN3A3 BUB1 C10orf143 C11orf87 C11orf96 C19orf81 C1QL1 C1QL2 C1QL3 C1QTNF12 C1RL C1S C1orf115 C1orf162 C1orf216 C20orf203 C22orf42 C2orf72 C2orf80 C2orf92 C5orf34 CA10 CA14 CA2 CA5B CA8 CABP1 CABP7 CACHD1 CACNA1A CACNA1C CACNA1I CACNA2D1 CACNA2D3 CACNA2D4 CACNB2 CACNG1 CACNG5 CACNG8 CAD CADM1 CADM3 CALCB CALCOCO2 CALD1 CALHM5 CALU CAMK1 CAMK2A CAMK2N1 CAPN14 CARD10 CASP3 CASP7 CAST CASTOR1 CAV2 CAVIN1 CBLN1 CBR1 CCDC102A CCDC125 CCDC13 CCDC160 CCDC33 CCDC80 CCDC88A CCDC88B CCDC9 CCK CCKBR CCN1 CCN2 CCNA2 CCNB1 CCNB1IP1 CCND1 CCND2 CCNE1 CCNG1 CCNJL CD248 CD37 CD4 CD55 CD82 CD9 CDC20 CDC42BPG CDC42EP1 CDC42EP2 CDC42EP5 CDC6 CDCA2 CDCA5 CDCA7 CDCA8 CDH18 CDH2 CDH20 CDH22 CDH4 CDH6 CDH7 CDH8 CDHR5 CDK1 CDK2 CDK6 CDKN1A CDKN1C CDKN2A CDKN2B CDR2 CDT1 CDYL2 CEBPA CEBPB CEBPD CELF2 CELF5 CELSR1 CENPF CENPI CENPM CEP126 CEP152 CEP55 CFAP100 CFAP20DC CFAP58 CFP CGNL1 CHADL CHD5 CHEK1 CHEK2 CHGB CHN2 CHPF CHRD CHRDL1 CHRM2 CHRNA4 CHST15 CHST2 CHST3 CHST6 CHST9 CIB1 CILP2 CIMIP2A CISH CITED1 CKAP2L CKS2 CLCNKB CLDN11 CLDN3 CLDN5 CLDN6 CLEC18B CLIC1 CLMP CLSTN2 CLTRN CLU CLYBL CMTM3 CMTM7 CNGA3 CNKSR3 CNN1 CNR1 CNTN2 CNTN5 CNTNAP4 CNTNAP5 COBLL1 COL11A1 COL13A1 COL18A1 COL1A1 COL20A1 COL22A1 COL23A1 COL24A1 COL27A1 COL2A1 COL4A5 COL5A1 COL5A2 COL6A1 COL6A2 COL9A1 COLEC12 COLGALT2 CORIN CORT COX6B2 CPAMD8 CPEB1 CPEB3 CPLX1 CPLX2 CPNE4 CPNE6 CPNE9 CPT1A CRB2 CREB3L1 CREB5 CRISPLD2 CRTAP CRX CRYAB CRYZ CSGALNACT1 CSMD3 CSPG4 CSRNP1 CSRP1 CTBS CTH CTPS2 CTSH CTSV CXorf38 CYB5R4 CYBA CYBRD1 CYP1B1 CYP27A1 CYP27B1 CYP2E1 CYP7B1 CYSLTR2 CYSTM1 CYYR1 DAB2 DACH2 DACT1 DACT2 DAP DBX1 DCAF12L2 DCBLD1 DCBLD2 DCC DCDC2 DCST2 DCT DDC DDIT3 DDR2 DDX60 DENND1C DENND2C DENND3 DEPDC1 DEPDC7 DERL3 DGKB DGKD DGKK DHCR7 DHRS3 DHX58 DIAPH2 DIRAS2 DIRAS3 DKKL1 DLGAP1 DLGAP2 DLGAP5 DLK1 DLL4 DLX1 DLX2 DLX5 DLX6 DMD DMGDH DMRTA1 DMRTA2 DNAH6 DNAJB4 DNAJC3 DNHD1 DNM3 DOC2B DOCK10 DOCK6 DOCK9 DOK3 DOK6 DOK7 DPF1 DPF3 DPP10 DPP6 DPY19L1 DRD4 DRP2 DSC2 DSC3 DSCAM DSCAML1 DSCC1 DSEL DSG2 DSN1 DTL DUSP10 DUSP26 DUSP4 DUSP6 DYNLT3 DZIP1L E2F1 EAF2 ECE2 ECEL1 ECHDC3 ECT2 EDNRB EEF1AKMT3 EEPD1 EFCC1 EFEMP1 EFHD1 EFNA4 EFNB2 EGF EGFR EGR1 EGR3 EHD2 EHD4 EIF1AY EIF2S3 EIF5A2 ELF1 ELF4 ELL2 ELN EME1 EMID1 EMILIN2 EMILIN3 EML5 EMP1 EMP2 EMP3 EMX1 EMX2 ENC1 ENO3 ENPP1 ENPP5 EOMES EPB41L4A EPHA2 EPHA3 EPHA5 EPHA6 EPHA8 EPHB4 EPHX2 EPPK1 ERBB3 ERF ERFE ERLIN1 ERN1 ERO1B ESPL1 ESRRB ESRRG ESYT1 ETV4 EVA1B EVC EXO1 EXPH5 EYA1 EZR F10 F2RL1 F2RL3 F3 FAAH FAAH2 FABP6 FAH FAIM FAM110B FAM111A FAM111B FAM114A1 FAM117A FAM13A FAM13C FAM181A FAM181B FAM241A FAM43A FAM43B FAM89A FANCD2 FAR2 FASN FAXDC2 FBLN2 FBLN5 FBN1 FBN2 FBXO24 FBXO32 FBXO41 FBXW4 FCGRT FEZF1 FEZF2 FGD3 FGD5 FGF13 FGF14 FGF18 FGF22 FGFBP3 FGFR3 FGFRL1 FHDC1 FHIP1A FHL3 FKBP10 FKBP14 FKBP9 FLACC1 FLNA FLNB FLNC FMN1 FN1 FOSB FOXA1 FOXB1 FOXD1 FOXD4 FOXE1 FOXJ1 FOXM1 FOXN3 FOXP2 FPGT-TNNI3K FRAT1 FREM2 FRRS1L FRY FRZB FST FSTL1 FUCA2 FUT3 FYCO1 FZD1 FZD10 FZD2 FZD4 FZD7 FZD8 FZD9 GABBR2 GABRA3 GABRA5 GABRB2 GABRD GABRG1 GABRG2 GABRG3 GAD1 GAD2 GADD45A GADD45B GADD45G GAL3ST1 GALM GALNT12 GALNT14 GALNTL6 GALP GARIN1A GAS2 GAS2L3 GAS7 GASK1B GATA2 GBX1 GCNT1 GDF10 GDF15 GDF7 GDPD2 GEM GFRA2 GFY GGACT GHRH GINS2 GJA1 GJD2 GLCE GLI2 GLI3 GLIS3 GLRA1 GLRA2 GLT8D2 GLYCTK GM2A GNG5 GNG8 GOLGA6L10 GOLGA7B GOLGA8B GOLIM4 GOLPH3L GOLT1B GP1BA GPBAR1 GPC3 GPD1 GPD2 GPR135 GPR143 GPR157 GPR176 GPR179 GPR35 GPR37 GPR50 GPR63 GPR83 GPR88 GPRC5C GPRIN2 GPRIN3 GPSM3 GPX3 GPX8 GRAMD1C GRB10 GRB14 GREM2 GRIA1 GRIA3 GRID2 GRID2IP GRIK1 GRIK2 GRIK3 GRIN2B GRIN3A GRIP1 GRIP2 GRM2 GRM3 GRM4 GRM5 GRM7 GSG1 GSN GSTM4 GTF2H2 GTF2IRD2 GTSE1 GUCA1A GUCY1A1 GUCY1B1 GULP1 GYG1 H2AJ H3C2 HABP4 HACD4 HAPLN3 HAS1 HAS2 HAUS4 HBP1 HCN1 HCRTR2 HECTD2 HEG1 HELZ2 HEPH HERPUD1 HES1 HES4 HES5 HESX1 HEY1 HGF HGFAC HHIP HIF3A HJURP HLA-A HLA-B HLA-DPB1 HLA-E HMCN2 HMGA2 HMGB2 HMGCS1 HMMR HMOX1 HMX1 HMX2 HMX3 HR HRC HRK HROB HS3ST1 HS3ST5 HS6ST3 HSBP1L1 HSD11B2 HSD17B14 HSD17B7 HSD17B8 HSPA4L HSPA6 HSPB1 HSPB8 HSPG2 HTATIP2 HTR2C HVCN1 IAH1 ICAM5 ID1 ID3 IFI6 IFITM10 IGDCC3 IGDCC4 IGF2 IGFBP3 IGFBP5 IGFBP7 IGFBPL1 IGSF11 IGSF21 IGSF8 IL27RA IL34 IMPA2 IMPDH2 IMPG2 INHBB INHBE INKA2 INPPL1 INSIG1 IPCEF1 IQCJ-SCHIP1 IQGAP1 IQGAP2 IQGAP3 IRAK1 IRF1 IRS4 IRX3 IRX5 ISG15 ISL1 ITGA2B ITGA4 ITGA5 ITGA9 ITGB5 ITPK1 ITPKB ITPR2 ITPR3 ITPRIPL2 JAG1 JAK3 JAKMIP3 JCAD JHY JUN KANK2 KBTBD8 KCNC2 KCND1 KCND3 KCNG1 KCNH1 KCNH5 KCNH7 KCNIP3 KCNJ3 KCNJ4 KCNJ5 KCNJ6 KCNJ8 KCNK12 KCNK2 KCNK6 KCNK9 KCNMB2 KCNN2 KCNQ3 KCNS3 KCTD12 KCTD4 KDELR3 KIAA1217 KIAA1671 KIF11 KIF20A KIF23 KIF26A KIF26B KIF2C KIFC1 KIRREL2 KIRREL3 KITLG KLF14 KLF15 KLF4 KLF9 KLHL15 KLHL29 KLHL30 KLHL35 KLHL4 KLHL5 KREMEN1 KREMEN2 KRT18 KRT8 LACTB2 LAMA1 LAMA2 LAMB2 LAMB3 LANCL2 LARGE1 LCA5L LCNL1 LDAF1 LDLR LDLRAP1 LEF1 LEPR LFNG LGALS1 LHFPL5 LHX1 LHX4 LHX6 LHX8 LHX9 LIAT1 LINGO2 LINGO3 LIPG LITAF LIX1 LLGL2 LMO1 LMO2 LMO3 LMO4 LMOD1 LMX1A LOX LOXL2 LOXL4 LPCAT2 LPIN3 LRAT LRATD1 LRATD2 LRFN2 LRFN5 LRGUK LRIG3 LRP10 LRP1B LRP4 LRRC1 LRRC10B LRRC17 LRRC7 LRRN1 LRRTM1 LRRTM4 LTBP1 LUM LURAP1L LYNX1 MAB21L2 MAD2L1 MAF MAGT1 MAMLD1 MAMSTR MAOA MAOB MAP1LC3A MAP1LC3C MAP3K15 MAP3K20 MAP3K6 MAP3K8 MAP4K1 MARK1 MASP1 MATN1 MBP MCAM MCF2 MCHR1 MCM10 MCM2 MCM3 MCM6 MCUB MDFIC MDGA1 MDGA2 MDH1B ME1 ME3 MECOM MED14 MEF2C MEGF10 MEGF11 MEGF6 MEIS1 MEIS2 MELK MELTF MERTK MET METAP1D METRN METRNL MFAP4 MFGE8 MFNG MFSD2A MFSD6 MGLL MGMT MGST1 MICA MICAL2 MICOS10 MID1 MIS18BP1 MKNK2 MMEL1 MMP11 MMP14 MMP2 MNX1 MOV10 MOXD1 MPP1 MPPED1 MPZ MPZL3 MRAP2 MRC2 MRI1 MROH6 MSANTD1 MSMO1 MSN MSTN MSX1 MT-ATP6 MT-ATP8 MT3 MTAP MTHFD2 MTMR11 MTUS1 MUC1 MVP MXD3 MXRA8 MYBL2 MYC MYH14 MYH9 MYLK MYO10 MYO1F MYO1H MYO3B MYOF MYRF MYT1L NAAA NAB1 NAGPA NALCN NANOS1 NAPRT NAT16 NAV2 NBL1 NBPF14 NBPF19 NBPF26 NCAPG NCAPG2 NCEH1 NCKAP5 NCOA5 NDC80 NDE1 NDRG1 NDST3 NEDD9 NEGR1 NEK10 NEK2 NEK6 NEMP1 NES NET1 NETO1 NETO2 NEU1 NEUROD4 NEUROG2 NEXMIF NFATC1 NFATC4 NFE2L2 NFIA NFKB2 NFKBIZ NGEF NGLY1 NHERF1 NHLH1 NHLH2 NHLRC4 NHS NHSL2 NIBAN1 NID1 NKAIN2 NKD1 NKD2 NKX1-2 NKX2-2 NKX3-2 NKX6-1 NKX6-2 NLGN4Y NLRX1 NME5 NMNAT2 NOD1 NOG NOL4 NOS2 NOS3 NOTCH1 NOTCH2 NOTCH3 NOTUM NOVA1 NPAS1 NPC2 NPIPB2 NPM2 NPNT NPPC NPR2 NR3C2 NR4A1 NR5A2 NRARP NRGN NRN1 NRP1 NRSN1 NRTN NRXN3 NT5DC1 NTN4 NTN5 NTNG1 NTNG2 NTRK2 NTS NUAK2 NUDT16 NUF2 NUP93 NUTM2D NXPH1 NXPH3 NXPH4 OAF OCA2 ODAD2 OLFM1 OLIG1 OLIG2 OLIG3 ONECUT1 OPCML OPN3 OPRK1 ORAI1 ORAI3 ORC6 OSGIN1 OSGIN2 OTP OTX1 OTX2 P2RX3 P3H2 P4HA2 P4HB PABIR2 PACSIN3 PADI2 PAK5 PAK6 PALD1 PALM3 PAMR1 PAPSS2 PARM1 PARP14 PARP4 PAWR PAX3 PBX3 PCARE PCDH10 PCDH11Y PCDH15 PCDH18 PCDH7 PCDHA1 PCDHA12 PCDHA6 PCDHB13 PCDHB16 PCDHB5 PCDHB6 PCDHB8 PCDHGB4 PCDHGC3 PCK2 PCSK9 PDE10A PDE1A PDE1B PDE2A PDE3A PDE7B PDGFRB PDIA5 PDLIM3 PDLIM4 PDPN PDYN PDZRN3 PEG3 PER1 PERP PGAP1 PGF PGGHG PGM3 PGM5 PHGDH PHLDA1 PHLDB2 PHYHIP PHYHIPL PI15 PIERCE2 PIEZO1 PIEZO2 PIF1 PIK3AP1 PIK3CD PILRB PIM1 PIM3 PIMREG PIP5K1B PIR PITPNM3 PITX2 PIWIL2 PKDCC PKIB PKN3 PKP2 PLA2G3 PLA2R1 PLAAT3 PLAG1 PLAT PLAU PLAUR PLCB3 PLCB4 PLCD1 PLCD3 PLD2 PLD4 PLEKHA4 PLEKHB1 PLEKHD1 PLEKHF1 PLEKHG4 PLIN3 PLK1 PLP1 PLP2 PLPP2 PLPP3 PLPPR4 PLS3 PLSCR1 PLSCR5 PLTP PLXNA2 PLXNA4 PLXND1 PMAIP1 PMP22 PNMA3 PNMA6F PNOC PNP PNPLA3 PNPLA4 PNPLA7 POGLUT2 POGLUT3 POLR3D PON2 POPDC1 POTEF POU3F1 POU3F2 POU3F4 POU6F2 PPARA PPAT PPEF1 PPFIBP2 PPL PPM1J PPP1R1A PPP1R1C PPP1R3B PPP1R3C PPP1R3G PPP2R2B PRAME PRC1 PRDM16 PRELID2 PREX1 PRKACB PRKCB PRKCD PRKCG PRKD1 PRKG2 PRLHR PRMT2IP PROSER2 PRPS2 PRR11 PRR16 PRR5L PRRT4 PRRX1 PRSS12 PRSS33 PRTG PRTN3 PRX PRXL2C PSAT1 PSD4 PSMD5 PSTPIP2 PTER PTGDS PTGER3 PTGR1 PTH1R PTH2 PTHLH PTK6 PTPMT1 PTPN13 PTPN14 PTPN3 PTPRB PTPRD PTPRR PTPRT PTPRU PTPRZ1 PYCR1 PYGL PYGM PYROXD2 RAB11FIP1 RAB11FIP5 RAB27A RAB32 RAB37 RAB3C RAB3IL1 RAB42 RACGAP1 RADX RAG1 RAI14 RAI2 RALYL RAP2B RARRES2 RASEF RASGRF1 RASGRP3 RASL10A RASSF10 RASSF5 RBFOX1 RBM24 RBM44 RBM47 RBMS1 RBMS3 RBP1 RBPMS RCAN1 RCAN2 RCN1 REEP1 REEP4 RELB REST RETSAT RFPL2 RFTN1 RFX4 RGMB RGS10 RGS16 RGS3 RGS4 RGS7 RHBDD1 RHBDF1 RHBDL3 RHCE RHEBL1 RHOC RHOH RHOU RHPN2 RILPL2 RIMKLA RIMS1 RIOX2 RIPK2 RIPK4 RIPOR2 RND1 RND3 RNF112 RNF175 RNF32 RNLS ROR2 RORB RPL9 RPP25 RPRML RPS27 RRAD RRAS RRBP1 RREB1 RRP12 RSPO1 RSPO2 RTN4R RTN4RL1 RTN4RL2 RTP1 RXRG RYR1 RYR2 RYR3 S100A6 S1PR1 SACK1D SACK1G SACK1H SALL4 SAMD3 SAMD4A SAPCD2 SARDH SAT1 SAXO4 SAXO5 SBK2 SCARF2 SCART1 SCD SCGN SCML1 SCML4 SCN11A SCN2A SCN2B SCPEP1 SDC4 SDK2 SEC14L5 SEC24D SELENBP1 SELENOM SEMA3D SEMA3E SEMA4A SEMA5B SEMA6D SERF1B SERPINB9 SERPINF1 SERPINH1 SERTAD4 SEZ6L SFMBT2 SGCG SGCZ SGMS2 SGPP2 SH2D3C SH2D5 SH3KBP1 SH3RF3 SHC1 SHC3 SHISA6 SHISAL1 SHMT2 SHTN1 SIAH3 SIX3 SIX4 SIX5 SKAP2 SLAIN1 SLC10A3 SLC12A4 SLC12A5 SLC12A7 SLC15A2 SLC16A11 SLC17A7 SLC18A1 SLC1A5 SLC22A15 SLC24A3 SLC25A12 SLC25A37 SLC25A43 SLC26A1 SLC26A6 SLC27A3 SLC29A1 SLC2A1 SLC2A10 SLC2A12 SLC2A4 SLC30A10 SLC32A1 SLC35D2 SLC35E2B SLC37A2 SLC38A3 SLC38A4 SLC39A11 SLC39A8 SLC3A2 SLC40A1 SLC44A3 SLC4A10 SLC66A3 SLC67A1 SLC6A1 SLC6A15 SLC6A16 SLC6A17 SLC6A8 SLC7A2 SLC7A3 SLC7A5 SLC7A8 SLC8A1 SLCO5A1 SLFN5 SLIT3 SLITRK6 SMAD3 SMAD6 SMCO4 SMIM1 SMOC2 SMPD3 SMTNL2 SNAI1 SNAP25 SNCG SNRNP25 SNTB1 SNTG1 SNX33 SOCS1 SOCS2 SORBS3 SORCS1 SORCS2 SORL1 SOWAHA SOX13 SOX14 SOX21 SOX3 SOX6 SOX8 SP5 SP8 SPAG5 SPARC SPARCL1 SPATC1L SPC24 SPHK1 SPICE1 SPINK5 SPINT1 SPMIP4 SPMIP8 SPON1 SPR SPRED3 SPRN SPRY1 SPRY2 SPRY4 SPSB1 SPTY2D1 SRL SRMS SRPRA SSBP2 SSC4D SSH3 SSPN SST SSTR3 ST3GAL1 ST6GAL2 ST8SIA5 STARD13 STARD4 STARD5 STARD8 STAT6 STBD1 STEAP3 STK17B STK26 STK3 STN1 STOM STON1 STRA6 STT3A STUM STX3 SUCLG2 SUGCT SULF1 SV2C SWAP70 SWI5 SYAP1 SYBU SYCP2 SYDE1 SYN2 SYNJ2 SYNPR SYPL1 SYT10 SYT16 SYT3 SYT4 SYT5 SYT6 SYT7 SYT9 SYTL1 SYTL2 SYTL5 TAF4B TAFA4 TAFA5 TAGLN TAGLN2 TAL2 TAMALIN TBC1D1 TBR1 TBX19 TCEAL2 TCF4 TCF7L2 TCIM TEAD2 TEAD3 TENM3 TES TESC TESMIN TEX30 TFAP2A TFAP2B TFEB TFPI2 TGDS TGFB1 TGFB1I1 TGFB3 TGFBR3 TGIF1 TGIF2 THBS1 THBS2 THEMIS2 THNSL2 THRB THSD1 THSD4 TIAM1 TIE1 TIMP1 TIMP3 TINCR TIPARP TJP2 TJP3 TLCD1 TLCD2 TLE2 TLE6 TLL2 TLN2 TMC6 TMCC3 TMEFF2 TMEM108 TMEM109 TMEM131L TMEM132B TMEM132E TMEM176A TMEM176B TMEM196 TMEM218 TMEM255B TMEM269 TMEM38B TMEM39A TMEM42 TMEM51 TMEM52 TMEM54 TMEM63A TMEM87B TMEM97 TMSB15B TMSB4Y TMTC1 TMX4 TNC TNFAIP2 TNFAIP3 TNFAIP8 TNFRSF12A TNFRSF19 TNFRSF1B TNFSF9 TNNC1 TNNI3 TNS1 TNS3 TNXB TOM1L1 TOP2A TOX TP53 TP53I3 TPBG TPCN1 TPD52L1 TPM2 TPPP3 TPST2 TPX2 TRAF5 TRAM2 TRANK1 TRH TRHDE TRIB2 TRIB3 TRIM4 TRIM56 TRIM59 TRIM67 TRIP10 TROAP TRPC5 TRPM3 TRPM4 TRPM8 TSGA10IP TSHZ1 TSHZ2 TSLIG3A TSPAN2 TST TTC34 TTC36 TTC6 TTF2 TTK TTYH1 TTYH2 TUBA1C TUBA4A TUBB6 TXNDC5 TYRO3 TYW3 UACA UAP1L1 UBE2C UBE2E2 UCP2 UGT8 ULBP2 UNC5A UNC5B UNC5CL UNC93B1 UPP1 USH2A USP2 USP36 USP9Y UST VAMP1 VAMP3 VASN VAX1 VCAN VCL VGF VILL VIM VRK2 VSTM2A VSTM4 VWC2 VWC2L VWDE VXN WASF2 WASHC1 WDR62 WDR72 WDR76 WEE1 WFS1 WHAMM WIPF1 WIPF3 WIPI1 WLS WNT10B WNT11 WNT3 WNT4 WNT5A WNT8B WNT9A WNT9B WSCD1 WT1 WWTR1 XBP1 XKR5 YAP1 YBX3 YES1 ZBTB16 ZBTB42 ZBTB7B ZC3H12A ZC3HAV1 ZCCHC12 ZCCHC24 ZDHHC2 ZFP28 ZFP36 ZFP36L1 ZFP36L2 ZFPM2 ZIC1 ZIC2 ZIC3 ZIC4 ZIC5 ZNF185 ZNF217 ZNF229 ZNF248 ZNF280D ZNF300 ZNF311 ZNF439 ZNF467 ZNF471 ZNF503 ZNF525 ZNF572 ZNF600 ZNF667 ZNF680 ZNF793 ZNF804A ZNF829 ZNF835 ZNF880 ZPLD1 ZSWIM5

Column: 12915_2021_1080_MOESM5_ESM.xlsx-UM_vs_UC-M-Gene_symbol
Genes (934): ACOT11 ACP5 ACSS1 ACTA2 ACTG2 ACTMAP ACTN1 ADA2 ADAM12 ADAM33 ADAMTS16 ADAMTS17 ADAMTS2 ADAMTS6 ADRA2A ADRB2 ADSS1 AEBP1 AHNAK AHR AJAP1 AJUBA AKAP3 ALDOC ALG10B ALKAL2 ALPK2 ALPK3 ALPL ALS2CL ANGPT2 ANKRD1 ANKRD37 ANKRD55 ANO2 ANXA1 ANXA11 ANXA2 ANXA3 ANXA6 AOC3 AP1S3 APOC1 APOLD1 AQP3 ARAP3 ARHGAP11B ARHGAP25 ARHGAP36 ARHGAP42 ARHGAP6 ARHGEF19 ARHGEF26 ARHGEF37 ARHGEF6 ARID3A ARL4D ARMCX1 ARSI ARSJ ARTN ARX ATG10 ATG9B ATP10A ATP6V1B1 ATP8B3 AURKC AXDND1 B3GALNT1 BAMBI BARHL1 BARHL2 BCAN BCHE BCL11B BCL6B BCO2 BDNF BEX5 BFSP1 BIRC7 BMP2 BMP4 BMP5 BMP7 BMP8B BNC2 BTN3A3 C19orf81 C1QL1 C1QTNF12 C1orf162 C1orf216 C3orf18 C3orf52 C6orf141 C8orf88 CA12 CABLES1 CACNA1A CACNA1B CACNA2D1 CALB1 CALCB CALCR CALCRL CALD1 CAPN6 CAPS2 CARD10 CASP8 CAV1 CAV2 CAVIN1 CAVIN2 CBS CCDC169 CCDC180 CCDC80 CCDC9B CCL2 CCN1 CCN2 CCNP CD274 CD36 CD9 CDH4 CDKN1C CDKN2B CENPU CEP55 CES3 CFAP144 CFAP20DC CFAP58 CFI CGNL1 CHRNA3 CHRNB4 CHRND CHST2 CHST8 CHST9 CHSY3 CISH CLCN5 CLCNKB CLDN1 CLDN4 CLDN6 CLDND2 CLEC18B CLIC6 CLSTN2 CLUL1 CMTM8 CNTFR CNTN4 CNTN6 CNTNAP3B CNTNAP4 COBLL1 COL11A1 COL12A1 COL14A1 COL1A1 COL23A1 COL4A1 COL4A5 COL5A1 COL5A2 COL8A1 COL9A2 COL9A3 COLEC11 COLEC12 COLGALT2 COPG2 COPZ2 CORIN CPAMD8 CPNE8 CRABP1 CREB3L1 CRHBP CRIM1 CRISPLD2 CRPPA CRYAB CRYBG1 CRYM CRYZ CSPG4 CTNNA3 CTSO CTSV CTXND1 CXCL12 CXCL14 CYP1B1 CYP27C1 CYP2E1 DAAM2 DAB2 DACH2 DACT2 DBH DCAF4L1 DCT DDC DDIT4L DDN DDX3Y DENND1B DENND2C DGKK DIAPH3 DIO2 DLC1 DLX2 DMRTA1 DNAJA4 DOCK10 DOCK6 DOCK9 DPP6 DRC12 DSG2 DUSP23 DYNC1I1 DYNLT3 DYRK4 DZIP1L EAF2 ECEL1 EDN1 EFCC1 EFEMP1 EGF EGFL6 EGFR ELF4 ELK3 EMILIN2 EMILIN3 EML2 EMP1 EMX1 EMX2 ENPP2 ENTREP1 EPAS1 EPHA10 EPHA3 EPOP ERAP2 ERFE ESPNL ETS1 EVA1A EYA1 EYA4 EZR F2RL2 F3 FAIM FAM107A FAM131C FAM181B FAM43A FAM43B FAM47E FAM78A FANK1 FAR2 FBLN2 FBLN5 FBN1 FGFR3 FHIP1A FKBP5 FLNA FLNB FMN1 FOLH1 FOSL1 FOSL2 FOXC1 FOXD1 FOXD2 FOXD4 FOXO4 FOXP2 FRAS1 FRMD6 FRMPD2 FRZB FSTL1 FSTL4 FSTL5 FUT3 FZD8 FZD9 GABBR2 GABRA5 GABRG2 GABRG3 GALNT10 GALNT17 GALNT5 GALNTL6 GALP GAS1 GAS6 GATD3 GBGT1 GCAT GCNT1 GCNT4 GDF5 GDF6 GDF7 GFRA1 GGACT GIPR GJA1 GLDN GLIPR1 GLIS3 GLYATL2 GNG12 GNG8 GPAT3 GPC4 GPD1 GPNMB GPR149 GPR179 GPR27 GPR52 GREB1 GREM1 GRID1 GRID2 GRM1 GRM6 GRPR GSTO2 GTF2H2 GTF2IRD2 GUCA1A GUCY1B1 H1-0 H1-2 H2AC6 H2BC21 H2BC5 HACD4 HBEGF HBQ1 HEG1 HEPH HFE HGF HKDC1 HLA-A HLA-B HLA-DPB1 HMCN2 HMGB2 HMOX1 HMX1 HRC HRK HSBP1L1 HSPA1A HSPA1L HSPB8 HTR2C HTRA1 IAH1 ICAM5 ID2 IER3 IFI44 IFITM3 IGDCC3 IGF2 IGFBP3 IGFBP5 IGFBP7 IGSF21 IGSF5 IL11 IL1R1 IL32 INSYN2B IQCJ-SCHIP1 IQGAP2 IRAG1 IRAK3 IRS1 IRX2 IRX5 ISOC2 ITGA1 ITGA11 ITGA5 ITGB3 ITGB5 JAG1 JAK3 JHY KANK4 KCNG3 KCNJ13 KCNJ2 KCNJ4 KCNJ6 KCNK1 KCNN2 KCNQ3 KCNQ5 KCNT1 KCTD12 KDM5D KHDC1 KIAA0040 KIAA1217 KIAA1614 KIRREL1 KIT KLB KLF14 KLF5 KLF9 KLHL6 KRT17 KRT18 KRT19 KRT8 KRT80 LAMB1 LAMB2 LAMC2 LANCL3 LASP1NB LAYN LCTL LDLRAP1 LGALS1 LGALS3 LGALS8 LGI1 LGI4 LHFPL2 LHX1 LHX9 LIMA1 LIMCH1 LIN28B LINGO3 LIPA LIX1 LMX1B LPAR3 LRATD2 LRRC1 LRRC36 LRRC3B LRRC61 LRRN2 LRRN4 LVRN LYPD1 MAB21L1 MAMDC2 MAP10 MAP1LC3A MAP3K21 MAP3K5 MATN2 MBNL3 MCHR1 ME1 MEGF11 MET MFAP5 MGAM MISP3 MITF MKNK2 MMP10 MMP28 MMRN1 MMRN2 MPZ MPZL3 MSN MSRB3 MSTN MTMR11 MXRA5 MYBL1 MYC MYD88 MYH14 MYH9 MYL9 MYLK2 MYO3A MYO7A MYOF MYOM2 MYOZ1 MYRIP NAAA NAPRT NDRG4 NECAB1 NET1 NEU1 NEXN NFIA NGFR NHLH2 NHS NID1 NLGN4Y NLRP2 NME3 NMNAT3 NOG NOS3 NOTUM NPNT NPPB NPPC NPR3 NPW NQO1 NR2E1 NR3C2 NR5A2 NR6A1 NRK NRTN NSUN7 NTN4 NTRK1 NTRK3 NTSR1 NUDT8 NUTM2D NUTM2F NWD1 OCA2 OCEL1 OCIAD2 OCLN OGFRL1 OLFML2A OLIG1 OLIG2 OPLAH OSBPL10 OTX2 OXTR P2RY1 P3H2 PACSIN3 PAK6 PALLD PALMD PAMR1 PAPLN PAPPA2 PARM1 PARP12 PCDH11Y PCDH8 PCDHA2 PCDHA9 PCDHB4 PCDHB5 PCDHGB5 PCDHGC4 PCGF5 PCOLCE2 PCSK6 PDE1B PDE1C PDGFC PDLIM1 PDLIM3 PDPN PEG3 PHF24 PHLDB2 PI15 PIEZO1 PIK3R5 PILRA PILRB PIP5K1B PIRT PIWIL2 PLA2G3 PLAG1 PLAU PLCD1 PLCH1 PLD4 PLD5 PLEKHB1 PLEKHD1 PLEKHG4 PLEKHH2 PLIN2 PLPP3 PLXNC1 PMP22 PNMA3 PNMA6F PNPLA4 PNPLA7 PNPO POLR2J3 POMC POSTN POU3F2 POU4F1 PPFIBP2 PPP1R17 PPP1R1A PPP1R3C PRAME PRDM1 PRELP PREX2 PRKCB PRKCE PRKCQ PRKG2 PRNP PRR5L PRRG3 PRRX1 PRSS33 PRSS56 PRTN3 PSCA PSMD5 PTGER1 PTGER4 PTGES PTGR1 PTH2R PTN PTPN14 PTPRB PTPRH PTPRN2 PTPRU PTPRZ1 PXMP4 PYGL QPRT QSOX1 RAB32 RAB37 RARRES2 RASA4 RASGEF1A RASGRF1 RASSF3 RBFOX1 RBMS1 RBMS3 RBP1 RCAN1 RD3 RDH10 REC8 REPS2 RET RFLNB RFX4 RGPD8 RGS7BP RIMBP2 RNF175 RNLS ROR2 RORC RPE65 RPL9 RPS28 RPS4Y1 RSPH9 RSPO2 RTN4RL2 RTP1 RUNX1 RUNX2 RWDD2B RXRG RYR1 S100A10 S100A11 S100A16 S100A6 S100B SALL1 SALL4 SAMD4A SATB1 SAXO4 SBK2 SCARA3 SCML1 SCN4B SDC2 SDC4 SDSL SELENOM SEMA3B SEMA3C SERP2 SERPINB1 SERPINE1 SFRP1 SFRP2 SFRP5 SGCZ SGK1 SGMS2 SGPP2 SH3RF2 SH3RF3 SHISA9 SHISAL2A SIAH3 SIGIRR SIM2 SLC15A2 SLC15A3 SLC22A23 SLC25A45 SLC2A14 SLC2A4 SLC30A2 SLC30A3 SLC30A8 SLC35E2B SLC35F2 SLC46A3 SLC49A3 SLC67A1 SLC6A11 SLC7A11 SLC7A4 SLC9A2 SLC9C2 SLCO1A2 SLCO1C1 SMAD6 SNAI2 SNCG SNTG2 SNURF SOCS2 SOX13 SP8 SP9 SPARC SPARCL1 SPATA18 SPATC1L SPATS2L SPHK1 SPINK5 SPINT1 SPMIP5 SPN SPP1 SPTB SPTBN5 SPTY2D1 SPX SRL SRPX2 ST18 ST8SIA5 STAR STARD13 STAT5A STING1 STPG2 SULF1 SULT1C4 SUSD5 SYCP2L SYDE1 SYN3 SYNC SYNDIG1L SYNJ2 SYNPO SYNPO2L SYT12 SYTL2 TAF4B TAGLN TAGLN2 TANC1 TAS2R14 TC2N TCEAL2 TCEAL5 TCEAL7 TCF19 TEAD4 TENT5B TESC TESMIN TEX26 TFAP2A TFF3 TFPI2 TGFB1I1 TGFB2 TGFB3 TGM2 THBS1 TIE1 TIMP3 TLL1 TM4SF1 TMBIM1 TMEM121 TMEM132E TMEM143 TMEM154 TMEM191B TMEM256 TMEM272 TMEM42 TMEM97 TMIE TMSB4Y TMT1A TNC TNFRSF12A TNFRSF9 TNFSF9 TNNC1 TNNI3 TNS3 TOR4A TPBG TPM1 TPM2 TPPP3 TRABD2B TRAF1 TRAF5 TRAM2 TRANK1 TRIM22 TRIM58 TRIM71 TRIP13 TRMO TRPM1 TRPM3 TRPV3 TSGA10IP TSPAN10 TTN TTR TUBA4A TUBB6 TVP23A TYRP1 TYW1B TYW3 UNC5A UNC5C UNC5CL UNC5D UQCRHL USP44 USP9Y UTY VASN VAX1 VGLL2 VGLL3 WFIKKN2 WNT5B WNT7B WTIP WWC2 WWTR1 XKR8 XRCC1 YBX2 ZBTB16 ZDHHC11B ZFP36 ZFY ZIC3 ZIM2 ZNF229 ZNF283 ZNF385B ZNF385C ZNF391 ZNF501 ZNF502 ZNF506 ZNF558 ZNF560 ZNF572 ZNF578 ZNF596 ZNF619 ZNF648 ZNF717 ZNF726 ZNF835

Column: 12915_2021_1080_MOESM5_ESM.xlsx-UM_vs_UC-F-Gene_symbol
Genes (1663): AADAT AANAT ABCA10 ABCA13 ABCC8 ABLIM2 ABLIM3 ABTB2 ABTB3 ACOT11 ACOT12 ACSBG1 ACSS1 ACSS3 ACTA2 ACTC1 ACTG2 ACTN1 ADA2 ADAM12 ADAMTS15 ADAMTS16 ADAMTS17 ADAMTS18 ADAMTS2 ADAMTS20 ADAMTS4 ADAMTS6 ADAMTS8 ADAMTSL2 ADCY2 ADD2 ADGRE5 ADGRG6 ADM2 ADORA1 ADSS1 AEBP1 AFF2 AGBL4 AHR AIF1L AIM2 AJAP1 AJUBA AK5 ALDH1L2 ALDH9A1 ALDOC ALG10B ALPK1 ALPK2 ALPL AMN ANG ANGPTL2 ANKRD1 ANKRD29 ANKRD37 ANKRD55 ANKRD63 ANKS1B ANO2 ANOS1 ANTXR2 ANXA1 ANXA2 ANXA2R ANXA3 ANXA6 AOAH AOC3 AP1G2 AP1S3 AP4S1 AP5S1 APCDD1 APOE AQP3 AR ARAP3 ARHGAP11B ARHGAP15 ARHGAP18 ARHGAP22 ARHGAP24 ARHGAP29 ARHGAP42 ARHGAP8 ARHGEF10 ARHGEF19 ARHGEF26 ARHGEF37 ARID3A ARID3B ARID5A ARL4A ARMC12 ARMCX1 ARRDC2 ARSI ASB4 ASIC4 ASTE1 ATF3 ATF5 ATG10 ATP10A ATP2A3 ATP2B3 ATP8B3 B3GALNT1 B3GALT1 B3GALT5 B3GAT2 B3GNT8 B4GALNT3 BAALC BAG3 BARHL2 BBC3 BCHE BCL11A BCL11B BCL6B BDNF BEX5 BHLHE22 BHLHE23 BIRC7 BMAL2 BMF BMP4 BMP5 BNC2 BOC BOK BORA BRI3BP BRINP1 BRINP3 BRS3 BTBD3 BTN3A1 BTN3A3 BUB3 C10orf143 C11orf87 C14orf180 C18orf54 C19orf81 C1QL1 C1QL3 C1QTNF12 C1orf162 C20orf204 C22orf42 C2orf15 C2orf72 C2orf80 C3orf52 C6orf141 C7 CA10 CA2 CA8 CABLES1 CABP7 CACNA1B CACNA1C CACNA1D CACNA1G CACNA1S CACNA2D4 CACNB2 CACNG1 CACNG5 CACNG8 CALB1 CALB2 CALCB CALCR CALD1 CAMK1 CAMK2A CAMK2B CAPS2 CARMIL1 CASP3 CASP7 CASP8 CASTOR1 CATSPERQ CAV1 CAV2 CAVIN1 CBLN1 CBLN2 CBS CCDC125 CCDC180 CCDC39 CCDC74A CCDC74B CCDC78 CCDC80 CCDC85A CCDC9 CCDC9B CCKBR CCL2 CCN1 CCN2 CCNB1IP1 CCND2 CCNP CD274 CD302 CD37 CD4 CD44 CD6 CD70 CD8A CDC14A CDC25B CDC42EP5 CDC6 CDCA7 CDCA7L CDH11 CDH20 CDH22 CDH4 CDH8 CDHR5 CDKN1C CDKN2A CDKN2B CDR2L CDYL2 CEBPB CECR2 CELF5 CENPB CENPU CEP126 CEP55 CES3 CFAP100 CFAP20DC CFAP57 CFAP58 CFAP96 CFC1 CFI CGN CHADL CHCHD2 CHD5 CHD7 CHGB CHRD CHRDL1 CHRM3 CHRNA3 CHRNB4 CHST15 CHST2 CIB1 CIMIP2A CISH CITED1 CITED2 CKS2 CLCN1 CLCNKB CLDN11 CLDN4 CLDN6 CLDND2 CLEC18B CLIC3 CLIC6 CLMN CLVS1 CLYBL CMKLR2 CNGB1 CNTFR CNTN2 CNTN3 CNTN5 CNTNAP3B CNTNAP4 COBLL1 COL11A1 COL12A1 COL13A1 COL14A1 COL1A1 COL1A2 COL23A1 COL28A1 COL3A1 COL4A1 COL4A5 COL5A2 COL6A1 COL6A2 COL8A1 COL9A2 COLGALT2 COPZ2 CORIN CPA4 CPAMD8 CPEB1 CPNE4 CPNE9 CPS1 CRABP1 CRB2 CREB3L1 CREB3L4 CREB5 CRH CRHBP CRIM1 CRLF1 CRPPA CRX CRYBG2 CRYM CTH CTSC CTSZ CTXND1 CUX2 CXCL14 CXorf38 CYB561 CYP1A1 CYP27A1 CYP27C1 CYP2D6 CYP2E1 CYP4V2 CYRIA CYSLTR2 CYYR1 DAAM2 DACH2 DACT2 DBX1 DCAF4L1 DCBLD1 DCC DCLK3 DDIT3 DDIT4 DDIT4L DDN DENND1B DEPDC7 DERA DGKG DHFR DIAPH3 DIO2 DIRAS3 DKKL1 DLC1 DLEU7 DLG1 DLGAP2 DLK2 DLL1 DLL4 DLX1 DLX2 DLX5 DLX6 DMBX1 DMD DMGDH DMRTA1 DNAAF4 DNAH6 DNHD1 DOCK10 DOCK5 DOCK6 DOK3 DPF3 DPP6 DPY19L2 DRAM1 DRAXIN DRD4 DSC2 DSC3 DSCAML1 DSP DUSP4 DYNC1I1 DYNLT3 EAF2 EBF1 EBF3 ECHDC3 EDIL3 EDN1 EDNRB EEPD1 EFNB2 EFS EGFL6 ELF4 ELK3 ELL2 ELMO1 ELN EMID1 EML2 EML5 EMP1 EMP2 EMX1 ENC1 ENKUR ENO3 ENPP2 ENPP5 ENTPD6 ENTREP1 EOMES EPAS1 EPB41L4A EPCAM EPCIP EPHA10 EPHA5 EPHA6 EPHA7 EPHA8 EPHB2 EPHX4 EPOP EPS8L1 ERAP2 ERN1 ESRRG ETS1 ETV1 ETV4 EVA1A EYA1 EYA2 EYS F10 F2RL2 F2RL3 F3 FAAH FABP3 FAM107A FAM117A FAM156A FAM222A FAM43B FAM78A FAM86B1 FANK1 FAS FASN FAXDC2 FBLIM1 FBLN2 FBLN5 FBXO32 FBXO41 FBXO6 FBXO8 FDFT1 FGF10 FGF11 FGF14 FGF17 FGF7 FGFR2 FGFR3 FHAD1 FHL3 FIBCD1 FIGNL2 FKBP5 FLI1 FMN1 FNDC10 FNDC5 FNDC9 FOSB FOSL2 FOXC1 FOXD4 FOXG1 FOXO3 FRMD6 FRRS1L FRZB FUCA2 FUT3 FUT6 FZD1 FZD10 FZD5 FZD8 FZD9 GABBR2 GABRA3 GABRA5 GABRB1 GABRB2 GABRD GABRE GABRG1 GABRG3 GABRQ GABRR3 GAD2 GADD45A GADD45G GAL3ST1 GALNT15 GALNT5 GALNTL6 GALP GARNL3 GAS1 GAS7 GATA2 GATA3 GATM GBE1 GBX1 GCNT1 GDF10 GDF15 GDF5 GDF7 GDF9 GDPD5 GFRA1 GFY GGACT GIPR GJA1 GJC1 GJD2 GLI2 GLIPR1 GLIS3 GLRA1 GNG8 GNRHR GOLGA6L10 GOLGA7B GOLIM4 GOLT1B GPAT3 GPATCH4 GPBAR1 GPC4 GPD1 GPM6B GPNMB GPR135 GPR17 GPR179 GPR26 GPR27 GPR39 GPR50 GPR52 GPR63 GPR83 GPR88 GPSM2 GPT GREM1 GREM2 GRIA1 GRIA2 GRID1 GRID2 GRIK2 GRIK3 GRIN2B GRIP2 GRM2 GRM3 GRM5 GRM6 GRM7 GRPR GSN GSS GSTM4 GSX2 GTF2H2 GUCA1A GUCA1B GUCY1B1 GYPC H1-0 H2BC21 H2BC5 HACD4 HAS1 HAVCR2 HBEGF HCN1 HCRTR2 HEATR4 HECW1 HEG1 HELZ2 HEPH HERPUD1 HES4 HES5 HESX1 HGFAC HHIP HK2 HKDC1 HLA-A HLA-B HLA-DPB1 HLA-E HMCN2 HMGB2 HMGCS1 HMOX1 HMX2 HMX3 HR HRC HRH1 HRK HS3ST5 HS6ST2 HS6ST3 HSBP1L1 HSD11B2 HSD17B12 HSPA12A HSPA1A HSPA1L HSPA6 HSPB1 HSPB8 HTATIP2 HTR2C HTR7 ICAM5 ID2 IDNK IER3 IER5L IFI44 IFI44L IFIT2 IFITM10 IFITM3 IFNLR1 IGDCC3 IGF1R IGF2 IGFBP3 IGFBP7 IGFBPL1 IGFL4 IGLON5 IGSF1 IGSF11 IGSF21 IKBKE IL11 IL13RA1 IL13RA2 IL1R1 IL1RAPL1 IL32 IL34 IL6R ILDR2 INAFM1 INHBE INKA2 INPP4B INSIG1 IPCEF1 IQGAP2 IQUB IRAG1 IRAK1 IRAK3 IRF1 IRF5 IRS4 IRX3 IRX5 ISG15 ISL1 ISLR ITGA1 ITGA11 ITGA2B ITGA3 ITGB3 ITPKB ITPR2 ITPR3 JAK3 JAKMIP1 JCAD JUN KCNA3 KCNA4 KCNA5 KCNC2 KCND3 KCNG1 KCNG3 KCNH1 KCNH7 KCNIP4 KCNJ12 KCNJ2 KCNJ3 KCNJ4 KCNJ5 KCNJ9 KCNK1 KCNK12 KCNK2 KCNK6 KCNMB1 KCNMB2 KCNN2 KCNQ3 KCNQ5 KCTD12 KHDC3L KIAA0040 KIAA0319 KIAA1217 KIAA2012 KIF26B KIRREL1 KIT KITLG KIZ KLB KLF13 KLF4 KLF5 KLHL13 KLHL15 KLHL30 KLHL35 KLHL4 KLHL41 KLHL5 KRT17 KRT18 KRT19 KRT8 KRT80 KRTCAP3 L3MBTL1 L3MBTL4 LAMA1 LAMB3 LAMC2 LAMP5 LASP1NB LAYN LCNL1 LCTL LDLR LDLRAD4 LEF1 LEPR LFNG LGALS1 LGALS3 LGI4 LHFPL5 LHX1 LHX4 LHX6 LIFR LIMA1 LIMCH1 LIME1 LIN28A LIN28B LINGO2 LINGO3 LIPG LMO1 LMO3 LMO4 LMX1B LOX LPAR3 LRAT LRATD1 LRATD2 LRFN2 LRP1B LRRC17 LRRC7 LRRN1 LRRN4 LURAP1L LYNX1 LYPD1 LYSMD2 MAB21L2 MACC1 MAFA MAGEL2 MAMDC2 MAMLD1 MAP10 MAP1LC3A MAP1LC3B MAP1LC3C MAP3K13 MAP3K15 MAP3K20 MAP3K21 MAP3K5 MAP3K6 MAT2B MATN1 MATN2 MBNL3 MCF2 MDGA1 MDGA2 MDH1B ME3 MECOM MEF2C MEIS1 MET METAP1D MFAP4 MFAP5 MFNG MFSD6 MGAM MGLL MID1 MITF MKNK2 MLXIPL MMEL1 MMP10 MMP11 MMP28 MMRN1 MNMIP1 MORN3 MPP1 MPZ MPZL3 MRAP2 MSANTD1 MSMO1 MSN MSRB3 MSTN MSX1 MT-ATP8 MT3 MTUS2 MUC12 MVP MXI1 MYD88 MYH14 MYH15 MYH9 MYL9 MYO18A MYO1F MYO1H MYOF MYRF MYRIP MYT1L N4BP3 NAGPA NALCN NAP1L2 NAP1L5 NAV2 NBPF20 NCKAP5 NCMAP NCOA5 NDN NDRG4 NDST4 NDUFV2 NEGR1 NELFCD NELL1 NELL2 NETO1 NEU1 NEUROD4 NEUROG2 NEXN NFAM1 NFE2L3 NFIA NFIB NGEF NGFR NGLY1 NHEJ1 NHLH1 NHLH2 NHLRC4 NHSL2 NKAIN2 NKAIN3 NKX2-2 NKX2-8 NKX3-2 NLRC4 NME5 NMRAL1 NMU NOD1 NOG NOL4 NOS3 NOTUM NPC1 NPC2 NPIPA5 NPIPB2 NPM2 NPNT NPPB NPPC NPR2 NPR3 NQO1 NR1D2 NR4A1 NR4A2 NR4A3 NR5A1 NR6A1 NRAP NRARP NRG1 NRK NRN1 NRTN NRXN3 NSUN7 NT5DC3 NTN5 NTNG1 NTNG2 NTS NUDT19 NUDT8 NUTM2D NXPH1 ODAD2 OGFRL1 OLFML2A OLIG1 OLIG2 OLIG3 ONECUT2 OPN3 OPRK1 OPRL1 OR2H2 OR2L13 OSBPL10 OTX1 OTX2 OXTR P2RX3 P2RY1 P3H2 P4HA2 PABIR2 PADI2 PAK5 PAK6 PALD1 PALM2AKAP2 PAMR1 PATJ PAX3 PAX6 PBX3 PCCA PCDH10 PCDH7 PCDHA2 PCDHAC2 PCDHB12 PCDHB5 PCDHB8 PCDHGB5 PCP4 PCSK6 PCSK9 PDE1B PDE1C PDE2A PDE3A PDE7B PDIA5 PDK3 PDLIM1 PDLIM4 PDLIM5 PDZRN3 PDZRN4 PEG10 PEG3 PELI1 PER1 PGGHG PGM5 PHACTR3 PHF21B PHLDA3 PHLDB2 PI15 PIERCE2 PIEZO1 PIGA PIK3AP1 PIK3CD PIK3IP1 PILRB PIP5K1B PIR PITPNM3 PIWIL2 PKDCC PKIB PLAAT3 PLAG1 PLAT PLAU PLB1 PLCD1 PLCD4 PLCH1 PLCXD3 PLD4 PLD5 PLEKHA7 PLEKHB1 PLEKHD1 PLEKHG4 PLIN2 PLPPR4 PLXDC1 PLXNA4 PLXNC1 PLXND1 PMEL PMP22 PNMA6F PNOC PNP PNPLA3 PNPLA4 PNPLA7 POGLUT2 POLR2A POLR2J2 POPDC1 POSTN POTEE POU3F1 POU3F2 POU3F4 POU4F1 PPARGC1B PPP1R14A PPP1R15A PPP1R17 PPP1R1A PPP1R1C PPP1R3B PPP1R3C PPP2R2C PRAG1 PRAME PRDM1 PRELID2 PRELP PRKACB PRKCB PRKCE PRKCG PRKCQ PRKD1 PRKG2 PRLHR PRLR PRNP PRPH PRR16 PRR29 PRR5L PRRT4 PRRX1 PRSS35 PRTN3 PRX PSMD5 PSTPIP2 PTER PTGDS PTGER4 PTGR1 PTH1R PTH2 PTH2R PTHLH PTPN5 PTPRB PTPRE PTPRH PTPRN2 PTPRR PTPRT PTPRU PXMP2 PXMP4 QPRT QRICH2 QSOX1 QTMAN RAB37 RAB42 RADX RAG1 RALYL RARRES2 RASGEF1A RASGRF1 RASGRF2 RASGRP1 RASGRP3 RASL10A RASL11B RASSF10 RASSF3 RASSF5 RBBP9 RBFOX1 RBM24 RBM44 RCAN1 RDH10 RDH16 REC8 REEP1 RETREG1 RFLNB RFPL2 RFTN1 RFTN2 RFX4 RGMB RGS10 RGS14 RGS16 RHBDF1 RHBDL3 RHCE RHOH RHOU RIPK4 RIPOR2 RIPPLY3 RND1 RNF112 RNF144B RNF207 RNF32 RNF39 RNLS ROBO3 ROR1 ROR2 RORC RPE65 RPL39L RPL9 RPRM RPRML RRAD RSPH4A RSPO1 RSPO2 RSPO3 RTL1 RTN4R RTN4RL1 RTN4RL2 RTP1 RUNX1 RUNX2 RXRG RYR1 S100A10 S100A11 S100A16 S100A6 S100B S1PR3 SACK1H SALL4 SAMD12 SAMD13 SAMD15 SAMD3 SAMD5 SAMHD1 SAT1 SATB1 SATB2 SAXO4 SAXO5 SCARA3 SCD SCGN SCML1 SCML2 SCN1A SCN2A SCN2B SCN4B SCRG1 SCRT2 SDC2 SEC14L5 SELENOM SELENOV SEMA3B SEMA3D SEMA3E SEMA3F SEMA3G SEMA4A SEMA5B SEMA7A SERF1B SERP2 SERPINB9 SERPINE1 SERPINE2 SERPING1 SERTAD2 SEZ6 SFMBT2 SFRP2 SFRP5 SGCG SGCZ SGK1 SGMS2 SGPP2 SGSM1 SH2D3A SH3RF2 SH3RF3 SHB SHD SHISA6 SHKBP1 SHOX2 SI SIPA1L2 SIT1 SIX3 SKIDA1 SLC12A5 SLC15A2 SLC15A3 SLC16A11 SLC16A3 SLC17A7 SLC18A1 SLC1A2 SLC22A15 SLC23A2 SLC25A12 SLC25A34 SLC25A45 SLC26A1 SLC29A1 SLC2A1 SLC2A14 SLC2A4 SLC30A10 SLC30A3 SLC32A1 SLC35D2 SLC35F2 SLC38A3 SLC39A11 SLC40A1 SLC44A3 SLC49A3 SLC4A10 SLC66A3 SLC67A1 SLC6A1 SLC6A11 SLC6A16 SLC6A17 SLC6A3 SLC6A8 SLC7A11 SLC7A2 SLC7A3 SLC7A8 SLC9A2 SLC9C2 SLCO1C1 SLFN12 SLFN5 SLIT2 SMCO4 SMKR1 SMOC2 SMTNL2 SNAI1 SNCG SNPH SNRPN SNTG1 SNTG2 SNURF SOCS1 SOCS2 SORCS1 SORCS2 SORL1 SOWAHA SOX3 SOX6 SOX8 SP9 SPARC SPARCL1 SPATC1L SPDEF SPINT1 SPMIP4 SPMIP8 SPON2 SPRN SPSB4 SPTB SPTBN5 SPTY2D1 SPX SRD5A3 SRL SRPK3 SRPX2 SRSF6 SST SSTR3 ST18 ST3GAL6 ST8SIA5 STAP2 STARD4 STARD5 STARD8 STC1 STC2 STING1 STK26 STK32B STMN4 STN1 STON1 STUM STX3 SULT1C4 SV2C SWI5 SYCP2 SYCP2L SYN2 SYNC SYNDIG1L SYNJ2 SYNPO SYNPO2L SYT10 SYT12 SYT16 SYT4 SYT5 SYT6 SYT7 SYTL5 TAF4B TAFA4 TAGLN TAL1 TAL2 TAMALIN TANC1 TAS2R14 TBC1D1 TBC1D30 TBC1D3L TBC1D4 TBX10 TBX19 TC2N TCAF2 TCEAL2 TCEAL5 TCEAL7 TCF12 TCF15 TCF19 TCF7L2 TCIM TEAD3 TEAD4 TEK TENM2 TENM3 TENT5B TES TESC TESMIN TFAP2B TFEB TGFB1 TGFB3 TGFBR3 TGM2 THBS1 THBS2 THEM6 THEMIS2 THNSL2 THSD1 THSD7A TIAM1 TIE1 TIMP3 TINCR TK1 TLE2 TLE6 TLL1 TLL2 TLN2 TM4SF1 TM6SF1 TMBIM1 TMC6 TMEFF2 TMEM121 TMEM144 TMEM151B TMEM154 TMEM158 TMEM17 TMEM176A TMEM176B TMEM179 TMEM196 TMEM218 TMEM225B TMEM229B TMEM255A TMEM255B TMEM256 TMEM272 TMEM51 TMEM97 TMIE TMSB4X TMT1A TMTC1 TMX4 TNFRSF10C TNFRSF12A TNFRSF19 TNFRSF1B TNFRSF9 TNNC1 TNNI3 TNR TNS1 TNS3 TNXB TOR4A TOX2 TPBG TPD52L1 TPM1 TPO TPPP3 TPRG1L TPST2 TRAF1 TRAF3IP2 TRANK1 TREH TRH TRHDE TRIM22 TRIM25 TRIM4 TRIM46 TRIM58 TRIM7 TRIM71 TRIP13 TRPM1 TRPM4 TRPV3 TSHZ2 TSLIG3A TSPAN10 TSPO TTC12 TTC23L TTC36 TTC6 TTN TTR TTYH2 TUBA4A TUBB1 TUBB6 TVP23A TXNRD2 TYRP1 TYW1B UBA1 UBE2E2 UGT8 ULBP1 ULBP2 UNC13C UNC5A UNC5B UNC5CL USH2A USP36 UST VAV3 VGF VGLL3 VILL VRK2 VSIG10L VSTM2A VSTM4 VWC2 VWC2L VWDE VXN WASHC1 WFDC1 WHAMM WIPI1 WLS WNT3 WNT4 WNT5B WNT7A WNT7B WNT9A WNT9B WSCD2 WTIP WWTR1 XKR8 XYLB ZBTB16 ZBTB7C ZC3H12A ZDHHC11B ZDHHC2 ZDHHC23 ZEB1 ZEB2 ZFP36 ZFP36L1 ZHX3 ZIC1 ZIC2 ZIC3 ZIC4 ZIC5 ZIM2 ZNF135 ZNF22 ZNF229 ZNF280D ZNF311 ZNF385A ZNF385B ZNF385C ZNF439 ZNF471 ZNF474 ZNF506 ZNF512B ZNF521 ZNF556 ZNF558 ZNF560 ZNF572 ZNF578 ZNF596 ZNF600 ZNF619 ZNF667 ZNF717 ZNF736 ZNF816 ZNF823 ZNF835 ZNF878 ZNF90
